Paper: PMC10791883
Source: Rummagene, which extracts columns of genes from supplementary tables. Genes are given as human symbols even where the study used another organism, and not in the table's order.

Column: fimmu-14-1307588.nxml-Table_1-Gene_symbol
Genes (14): RUNX1, PDLIM4, MFAP4, CCDC8, TLN2, SAV1, NT5E, C1S, COL12A1, CTSO, OSMR, IGFBP6, SGCE, SDC1

Column: Table_1.docx-1-Symbol
Genes (43): TGFBR1, CCDC8, BOC, SH3BP5, SYNPO2, PLPP3, BACE2, ENC1, NT5E, MFAP4, TLN2, DNM1, SUGCT, DST, RUNX1, TCF7L2, CTSO, PTN, CDKN1C, C1S, PROS1, CLMP, H6PD, IGFBP6, COL11A1, SAV1, PDLIM4, EDIL3, SPECC1, SDC1, GRP, SLC40A1, OSMR, IGFBP4, CYP1B1, SPARCL1, COL12A1, PTPRK, SGCE, TSHZ2, LARP6, CHPF, FXYD6
